Paper: PMC5515335
Gene lists read by software from the paper's tables and supplementary files (Rummagene). Names were converted to human gene symbols, whatever the organism studied; row order is not kept.

Column: npjbcancer201622-s4.xls-NanoString_nCounter_Log10_Data-Appendix_2_-_Normalized_Gene_Expression_Data
Caption: Digital Analyzer. Raw expression data was then log2-transformed and normalized against included housekeeping genes (**Supplementary Appendix 2**)  Click here for additional data file
Genes (725): ABCA2 ABCA8 ABCC4 ABI3BP ACKR3 ACTB ACTR3B ADCK2 ADORA2B AHNAK2 AKT1 AKT1S1 AKT2 AKT3 ALDH1A1 ALDH1A2 ALDH1A3 ALDH3A1 ALDH8A1 ANGPT1 ANGPT2 ANK3 ANLN APH1B APLN APLNR APOD APPBP2 AR ARAF AREG ARHGAP24 ARHGAP8 ARHGDIB ASH1L ASNS ATAD2 ATM ATOSA ATR AURKA AXL BAG1 BAG2 BAK1 BAX BCL2 BCL2L11 BCL2L2 BGN BID BIRC5 BLVRA BMF BMP2 BMP4 BMX BRAF BRCA1 BRCA2 BRD7 BRD9 BRPF1 BTC BTG2 BTG3 BUB1 CAPN2 CASP3 CASP7 CASP8 CASP9 CAV1 CAV2 CCL15 CCL17 CCL18 CCL19 CCL2 CCL21 CCL22 CCL4L1 CCL5 CCL8 CCNA2 CCNB1 CCND1 CCND2 CCNE1 CCNE2 CCNG2 CCR5 CD1C CD22 CD24 CD27 CD274 CD276 CD33 CD34 CD4 CD44 CD68 CD69 CD80 CD86 CD8A CDC20 CDC25A CDC25B CDC25C CDC42 CDC45 CDC6 CDCA5 CDCA7 CDCA7L CDCP1 CDH1 CDH2 CDH3 CDH5 CDK1 CDK10 CDK4 CDK6 CDKN1A CDKN1B CDKN1C CDKN2C CDKN3 CDS1 CENPF CENPM CEP55 CFB CFLAR CHEK1 CHEK2 CHMP4C CHUK CKMT1B CKS1B CLDN1 CLDN3 CLDN4 CLDN7 CLEC4C CLTC CRAT CRYAB CSF1 CSF3 CTLA4 CTNND2 CTSV CXCL10 CXCL11 CXCL13 CXCL17 CXCL8 CXCL9 CXCR1 CXCR2 CXXC5 CYFIP2 DDB2 DDIT4 DHX40 DKK3 DLL1 DLL4 DLX3 DRAP1 DTL E2F1 E2F5 ECHDC1 EFNA1 EFNA3 EFNB2 EGF EGFL7 EGFR EHF EIF4EBP1 ELF3 ELF5 EMP3 EMSY ENG ENTPD1 ENTPD3 ENTPD5 EOMES EPCAM EPHA4 EPPK1 ERBB2 ERBB3 ERBB4 EREG ERN1 ERN2 ESM1 ESR1 ESR2 ESRP2 ETS1 EVI2A EVI2B EVPL EXO1 FAM114A1 FAM174A FAM174B FANCA FANCI FAP FAS FASN FGF1 FGF10 FGF16 FGF18 FGF2 FGF22 FGF3 FGF7 FGF9 FGFR1 FGFR2 FGFR3 FGFR4 FLT1 FLT3 FLT4 FN1 FOSL1 FOXA1 FOXC1 FOXM1 FOXO1 FOXO3 FOXO4 FST FXYD5 FYN GAB1 GAB2 GADD45A GALNT10 GALNT14 GALNT2 GAPDH GAS6 GASK1B GATA2 GATA3 GCLM GDF2 GDNF GFRA1 GGH GINS2 GLDC GLS GLS2 GLUL GMNN GOLM1 GPC3 GPC4 GPNMB GPR160 GPX2 GRB2 GRB7 GREB1 GRHL3 GRN GSK3A GSK3B GSR GSS GSTM1 HAVCR2 HBEGF HGF HIF1A HIP1R HLA-A HLA-B HLA-C HLA-F HLX HMGCS2 HOMER2 HOXC13 HPCAL1 HRAS HSPA4L ICAM1 ICAM2 ICOS ID1 IDH2 IDO1 IFI27 IFI35 IFI44 IFIT1 IFITM3 IGF1 IGF1R IGF2 IGFBP2 IGFBP3 IKBIP IL10 IL17A IL17B IL17F IL2 IL2RA IL3 IL3RA IL4 IL6 IL6R IL7R INPP4B IRF8 IRF9 IRS1 IRS2 ISG15 ITGA5 ITGA6 ITGAM ITGB1 ITGB6 ITK JAK1 JAK2 JUP KCNE3 KDM2A KDM2B KDM3B KDM4C KDM5A KDM5B KDR KIAA0040 KIF13B KIF23 KIF2C KIFC1 KIT KL KLB KLF4 KLRC3 KMT2C KMT5A KRAS KREMEN2 KRT14 KRT16 KRT17 KRT18 KRT19 KRT5 KRT7 LAD1 LAG3 LAMA4 LAMP3 LCK LDHA LDHB LGALS1 LGALS3 LGALS4 LGALS7 LGALS9 LGR5 LIMK2 LIX1L LMTK3 LOXL2 LRP8 LTF LY6E LYN MAD2L1 MAGEA3 MAL2 MAML2 MANSC1 MAP2K1 MAP2K2 MAP2K4 MAP2K7 MAP3K1 MAP3K4 MAP4K1 MAPK1 MAPK10 MAPK12 MAPK13 MAPK14 MAPK3 MAPK7 MAPK8 MAPK9 MAPT MASTL MCAM MCL1 MCM10 MCM3 MCOLN3 MDM2 MED21 MELK MEN1 MERTK MEST MET MIA MICA MICB MIS18A MKI67 MLPH MME MMP11 MMP2 MPZL2 MRPS35 MSLN MTAP MTHFD1 MTHFD1L MTHFD2 MTOR MUC1 MUC16 MYB MYBL1 MYBL2 MYC MYCT1 MYO1D MYO5C NAMPT NAT1 NAV3 NCAM1 NCAPH2 NCOA3 NDC80 NEO1 NFKB1 NFKB2 NFKBIA NID1 NID2 NOTCH1 NOTCH2 NPAS2 NPEPPS NR3C1 NRAS NRG1 NRG2 NRP1 NSD1 NSD2 NSD3 NT5E NUDT1 NUF2 OCLN OPTN ORC6 OSM PAK1 PAK2 PAK3 PAK6 PALM2AKAP2 PCDH17 PDCD1LG2 PDGFRA PDGFRB PDK1 PDPK1 PDZK1IP1 PECAM1 PFDN4 PFN2 PGR PHF19 PHGDH PHLDA1 PHLPP1 PHLPP2 PIAS1 PIAS3 PIK3CA PIK3CB PIK3CD PIK3CG PIK3IP1 PIK3R1 PIK3R2 PIM1 PIM2 PIM3 PIP PLCG1 PLCG2 PLEK2 PLEKHA6 PMM2 PNKP POLD1 PPFIBP1 PPIA PPM1D PPP2R2A PREP PREX2 PRKAA2 PRKACA PRKACB PRKCA PRKCB PRKCD PRKCH PRKDC PRKN PRL PRND PROS1 PSAT1 PSD3 PSIP1 PSMD12 PTEN PTGS1 PTGS2 PTPA PTPN12 PTPRC PTRH2 PTTG1 PTTG1IP PYCARD PYCR3 RAB15 RAB7B RAC2 RAD21 RAD51 RAD51C RAD54B RAF1 RASEF RASGRP3 RASIP1 RB1 RBM47 RBP7 RECQL RERG RET RFC4 RHEB RHOD RHOJ RHOV RICTOR RND1 RND2 RNF103 RNF13 ROBO4 ROCK1 ROCK2 RPLP0 RPS6 RPS6KB1 RPS6KB2 RRM2 RSPO2 RSPO3 S100A14 S100P SAPCD2 SASH1 SCD SCUBE2 SERPINB13 SERPINE2 SFRP1 SFRP4 SGCB SHCBP1 SHROOM3 SLC17A5 SLC2A1 SLC2A3 SLC39A6 SLC7A11 SLIT2 SMARCA2 SMARCA4 SNAI1 SNAI2 SOCS1 SOCS2 SORL1 SOS1 SPINT1 SPRY2 SQLE SRD5A1 SREBF2 ST3GAL2 STAMBPL1 STAT1 STAT3 STAT5B STEAP1 STK11 STK38L STMN1 STRAP SYNPO TACSTD2 TAFA2 TAP1 TC2N TCEAL1 TCF3 TCF4 TDP1 TDP2 TEK TFRC TGFA TGFB1 TGFB1I1 TGFB2 TGFB3 TGFBR1 TGFBR2 TGFBR3 THY1 TIE1 TJP3 TM7SF3 TMEFF2 TMEM158 TMEM35B TMEM45A TMEM45B TNF TNFRSF10A TNFRSF10B TNFRSF11A TNFRSF21 TNFRSF4 TNFSF10 TNFSF13B TNFSF14 TNIK TNKS TOP1 TOP2A TOP2B TP53 TP53INP1 TP63 TRAF5 TRIP13 TSC1 TSC2 TTF1 TTK TTL TUBA3C TUBA4A TUBB TUBB2A TWIST1 TWIST2 TYMS TYRO3 UBC UBE2C UBE2L6 UBE2T UNC5B USP7 VAV3 VEGFA VEGFB VEGFC VEGFD VIM VPS33B VTCN1 WBP4 XBP1 XIAP YPEL2 ZBTB10 ZEB1 ZEB2 ZNF703

Column: npjbcancer201622-s5.xls-Xeloda_cna_1st_draft_copies_csv-Unnamed_1
Caption: gene copy-number estimates are the average of all of the assays for each gene (**Supplementary Appendix 4**)  Click here for additional data file
Genes (35): AKT1 AKT2 AKT3 AR AURKA CCND1 CCNE1 CDKN1B EGFR ERBB2 FGFR1 FGFR2 GPR15 HIF1A IGF1R INPP4B MAP2K4 MDM2 MET MTAP MYC PAK1 PHLPP1 PHLPP2 PIK3CA PPP2R2A PTEN RB1 RPP30 RPS6KB1 RSF1 SOX2 STK11 TP53 ZNF703
